Paper: PMC8428521
Source: Rummagene, which extracts columns of genes from supplementary tables. Genes are given as human symbols even where the study used another organism, and not in the table's order.

Column: Table_1.docx-0-Gene
Caption: system (Applied Biosystems). The oligonucleotides used in quantitative real-time PCR analysis are listed in **Supplementary Table 1**  Click here for additional data file
Genes (5): BMP2, BMP4, MSX2, RUNX2, SOX9
